Paper: PMC7970363
Gene lists read by software from the paper's tables and supplementary files (Rummagene). Names were converted to human gene symbols, whatever the organism studied; row order is not kept.

Column: mmc7.xlsx-Feuil1-Supplemental_Table_10_related_to_Figure_7_LC-MS_MS_coverage
Caption: Table S10. LC-MS/MS coverage, related to Figure 7
Genes (580): PLS3, HDLBP, RCC1, EIF4E, FH, ESD, FARSA, PITPNB, BTF3, NUTF2, GLO1, RPL27, RUVBL1, HSPH1, ETFA, CYB5R3, PDHA1, DIABLO, RTRAF, PSMD13, TPM3, TBCA, RBM3, PSMD12, PDLIM7, NONO, PYCR2, DDX6, AKAP13, TCEA1, KIF5B, SSRP1, HNRNPM, LRRC59, PSMD8, PIN4, GART, RAVER1, JPT1, SND1, YARS1, H1-4, HDHD5, PPIA, MAT2A, SLC25A5, GSTP1, DNAJC7, TCERG1, KATNAL2, MRPS7, PGAM5, TOMM34, CDK2, CHTOP, MDH2, HBS1L, AHCY, TFRC, COPA, PSMD3, GRB2, HNRNPU, LARP4, GMPS, ELAC2, ALDH9A1, TMED10, NAA50, SUMO1, RPL8, ASNS, SF3B3, NDUFS5, SUCLG1, SRP9, ATP5PD, ILF2, MDH1, KRT5, SACM1L, PDIA3, RAB5C, PTPN7, CMPK1, PSMD2, KMT2B, ATP5MG, UCHL1, SUMO2, PFN1, MARCKS, CBR1, ACAT1, NUDT21, SPTAN1, FAM50A, FBL, ECPAS, PRP4K, CCDC124, RPL4, DTWD2, CALM1, MCM6, ENAH, FARSB, PSAT1, ARHGDIA, HNRNPAB, HPRT1, UMPS, PSMA1, EZR, DBN1, NANS, BOLA2, EIF1AY, LDHA, EIF3M, MAPRE1, SRP14, RPL29, MYO1D, RPL36A, RPL30, NAA10, EIF3I, EIF3E, PRDX2, IGF2BP1, CKB, CLTA, EIF2S3, MSN, IRS4, HNRNPC, RPS21, SF1, DUT, YWHAZ, DENR, SLC7A5, NEDD8-MDP1, ARCN1, PRKAR2A, STOML2, HADHB, GNL3, WDR1, NAA15, EIF5B, CLPX, EEF2, RPS7, DNAJA2, IMMT, CAP1, LDHB, KRT10, HNRNPDL, BZW2, RPA1, AARS1, ERP29, PSME3, ACTR2, RBM39, HNRNPUL1, SF3A1, SGTA, BCLAF1, WARS1, NAMPT, PA2G4, RAP1B, RPS24, NME2, SEC22B, SMC2, RPL5, NUCLEOLIN, U2SURP, ACP1, RPL13, PDCD5, ADSS2, DDX1, EIF4B, SSB, RPS8, PSPH, EIF5, ENO1, PFAS, GLUD1, PAICS, TTLL12, VARS1, GET3, EIF3B, NASP, ILF3, RPL32, KCTD12, EIF3A, SF3B6, DCD, RBM14, XPO1, APEX1, ARPC2, HSD17B12, DCTPP1, WDR77, EIF5A, PRPF40A, FKBP3, HSPA9, HSPA4, BSG, PPP1R10, TIMM50, ATP5F1C, DARS1, PPP2R1A, MSH2, CANX, PRKCSH, STRAP, ALDH18A1, DAD1, EIF4H, AHSA1, ALDOA, PMFBP1, SERBP1, CYC1, PSMD9, LONP1, ACTA1, EEF1D, RPL15, METAP2, LUC7L, RECQL, PPP2CB, KARS1, RPS10, ATIC, EIF4G2, UBAP2L, COPG1, NPM1, NDUFV1, CAPZB, CD2BP2, CACYBP, COX5B, PFDN2, NF2, TSN, AKAP12, ZC3H15, NACA, EEF1B2, DDX46, EIF6, RPS27, CSNK2A1, ATP5F1B, CKAP5, PGRMC1, TXLNA, SNCA, GCN1, RPL35, SLC25A3, IDH1, SDHA, ATXN2L, FXR1, TUFM, ANXA5, PDLIM5, HNRNPL, TRIM21, RPL13A, ALDH7A1, EFTUD2, UBQLN1, SSR3, YWHAB, KHSRP, RPS11, PHB2, H3-3B, ITIH2, COLGALT1, SRSF11, RPS18, DYNC1H1, RBM25, PGAM1, KHDRBS1, ATP1B3, WDR18, RPS26, PCNP, HSPA8, RBM8A, MYL6, NRAS, RUVBL2, HSD17B4, EIF2S1, PALMD, COPB2, RANBP1, SNRPD2, EIF2S2, RBBP7, RRM1, UFC1, SLC25A6, RRBP1, SFPQ, CHORDC1, USP10, PSMD1, PSMC6, EIF3C, ACTN4, COX5A, SLC3A2, FLNB, TLN1, DLST, EPRS1, PRMT1, KRT82, MINK1, TRIM28, KRT2, ATP5PO, HINT1, GEMIN5, DDX39B, SNRNP200, RAB2A, DNAJA1, SET, FUBP3, EIF3L, SRSF5, MTHFD1, CLNS1A, FKBP4, TES, RNPEP, UBE2N, MAP2K1, POLDIP3, PABPC4, CAPRIN1, IMPDH2, FLNA, ANP32E, ACTR1A, API5, CACNA1A, NSFL1C, RPS4X, MYH9, HK1, PDIA4, SNRPN, HNRNPA1, HNRNPF, ACLY, IPO9, PSPC1, SLC25A12, KRT1, NUDC, LUC7L2, AP2B1, RPL22L1, RBM4, PSMC3, PRMT5, RAB7A, NMT1, GPX1, GAR1, MYH10, DNAJC8, CSE1L, APRT, LARP1, VDAC1, ABCE1, MAP4, TPT1, HDGF, ST13, LTA4H, USP7, GATAD2A, CLIC1, ELP1, COX4I1, ALYREF, TAF15, CLUH, LBR, RANGAP1, RPSA, PRPF8, BMS1, UBA2, AP1G1, SLC16A1, CALR, NAP1L1, UCHL3, CFL1, OAT, RPL10A, NARS1, VCL, DHX30, LMNB2, LARS1, MCM7, YWHAE, PSMC4, PSMC2, UBA1, VPS35, COX7C, CD2AP, SLC25A13, GLRX3, P4HB, BCAP31, G3BP2, BLVRA, CAPNS1, SLC25A22, RPL38, PSMD4, MTCH2, PNPT1, PSMD10, FUBP1, AK2, PDCD6IP, PPA1, HSPA1B, GDI2, ACTB, GTF2I, FASN, RAB11B, ELOC, TARDBP, PRDX1, RPLP2, TMPO, TUBB2A, G3BP1, CDKN2A, PARP1, SLC25A1, HMGB2, SEC31A, RPL6, FEN1, AIMP1, PRDX5, VBP1, ABCF1, PRKDC, CDC37, MRPS34, PCBP2, NOP56, PRDX6, ATAD3A, CKMT1B, KRT16, TMEM33, ATP5PB, MAPK1, DCTN2, DDX5, NTPCR, DYNC1LI1, MYO1A, CTPS1, PGK1, MATR3, GPI, SLIRP, KPNB1, PRPF6, AMOT, KRT6C, HARS1, KRT9, HSPA5, DDX42, EIF3H, RPL3, PAFAH1B3, RCC2, RPL19, MAGOH, HNRNPA0, RPL28, CS, TALDO1, RTCB, IQGAP1, PYGL, RPS23, CCT2, CSTF2, SNRNP70, STIP1, SPTBN1, LMNB1, PABPC1, MT-CO2, CCT5, THRAP3, SUGT1, TARS1, CKAP4, CYCS, HMGB1, RPS3A, COPB1, DHX15, ATP5ME, CDV3, OGDH, PUF60, CSDE1, DDX3X, COPG2, SRRM2, ANXA2, CCT8, DSP, THOC3, YWHAG, ANP32B, ARPC4-TTLL3, RCN1, PRDX3, AURKB, HDAC2, RPL14, RHOA, SF3B2, PRPF19, CELF1, MCM3, PGD, RPS14, RPL27A, PRRC2C, VCP, FUS, SYAP1, RARS1, C1QBP, SMC4

Column: mmc4.xlsx-Feuil1-Unnamed_1
Caption: of co-expression profile (Figure S4C). The red module includes 283 genes and encompasses PALMD (**Table S7**)  Table S7. Red module genes, related to Figure 4
Genes (202): FLOT2, BMPER, SLC12A2, MTUS1, BMP6, ZFPM1, SHE, NSG1, PKHD1L1, P2RY2, DHRS13, CLDN15, TDRD10, PLXNA2, CD34, MFSD6, TAMALIN, MEIS2, SLCO4A1, CLEC3B, QPCT, CACNG6, TEK, ITGA9, TUBAL3, SERPINB1, PTHLH, NDNF, DIPK1B, PPM1H, SULT1A3, MMP28, IL33R, AQP3, TSPAN7, HYAL2, NDRG4, SELP, REEP1, TSPAN8, PLLP, TBC1D4, NDP, AFAP1L2, TAGLN3, ITGB4, LTK, HIBCH, C1orf115, MALL, NOS3, ITPR3, FGFR3, HYAL1, LRATD2, KCNH7, WNT2, PRSS3, ABT1, CMTM8, GINS3, PODXL, VAMP5, TMEM100, FRMD3, LSR, DCAF5, RAB11A, SELE, CYSTM1, PDLIM1, OTC, TMEM132D, ZSCAN4, VAT1L, ACKR2, EEF1A2, SLCO2A1, LYPD2, F5, ANKHD1-EIF4EBP3, GLCE, ST7, ITPRID2, DPY19L1, NIPAL3, NTN3, MTRF1L, SOST, WNT4, PPEF1, SHROOM4, SULT1A4, CFLAR, CCDC69, FBXO34, KLHL4, RAMP3, ATP2A3, KIF26A, P2RX1, ALDH3A1, COLEC11, TFB1M, LRIG1, TCIM, SLC44A2, C19orf33, HSPG2, TIAM2, SULT1A2, THBD, LCN15, LEPR, WNT7A, GAS2L1, UNC13C, PTPN3, PRCP, GATA2, ULBP2, PRR29, ECE1, CTSV, PTPRB, KISS1, ATP1A1, ATP8B1, STING1, ALPL, NOSTRIN, MYLK4, CTSE, SULT1A1, TECTA, AKR1B1, NRG1, INPP1, NCKAP5, SELL, MET, IGFL2, BMX, UBR4, PTGS1, ACKR3, LRRC8B, TM4SF1, NPPC, SMTNL2, KCNS1, GOSR2, SNCAIP, MTMR11, BCAR3, ST6GALNAC1, MANSC1, ULBP1, PLA1A, SLC27A3, PALMD, BCR, NMNAT2, NRG3, LYPD5, ICAM2, EMCN, DSG2, EDN1, PALM, ARL4D, SHB, CFAP161, TARBP1, XKR4, TSPAN12, RAMP2, CD59, SLC6A4, WRNIP1, AQP1, AKAP19, PKN3, DKK2, HEG1, MPZL2, TMEM108, CGN, MGAT3, HS3ST1, PMEL, CDC45, LCN6, CRACR2B, CDC42EP2, PTPRR, SYNE2, PI16, CC2D2B, PLAT, RELN, ITPKA

Column: mmc5.xlsx-Feuil1-Unnamed_1
Caption: has strong connection (adjacency) with the salmon module (Figure S4C), which encompasses 94 genes (**Table S8**)  Table S8. Salmon module genes, related to Figure 4
Genes (77): KANK3, TSPAN18, ELOVL1, TIMELESS, ADAM15, ST6GAL1, GFUS, TSPAN9, ESAM, LDB2, CDH5, SOX18, TNFAIP1, ECSCR, ARHGEF15, GJA5, CAPN11, HIP1R, MPZL2, SOX7, MYCT1, OCIAD2, CPD, SHROOM2, NXN, TIE1, MGST2, KCNN3, KCNN2, SEMA3F, PIK3C2B, FGD5, LHX6, DOCK6, ADCY4, ATP1A1, AFAP1L1, TNFRSF10B, EFNB2, ARL4A, KCNJ2, ADGRF5, S1PR1, CEMIP2, EGFL7, EPHA4, CCM2L, CALCRL, HSPA12B, GARRE1, CYYR1, RAPGEF4, PPP1R13B, PTPRM, FAM110D, EPHB4, SH3BP4, BCL6B, RASIP1, NHSL3, MYCN, ARAP3, WDR37, TIMM23B, PRKCH, STARD8, COL17A1, TMEM44, SHANK3, WARS1, NRGN, SRL, ZNF792, DLL1, JAM2, TLNRD1, CLEC14A

Column: mmc8.xlsx-Feuil1-Supplemental_Table_11_related_to_Figure_7_LC-MS_MS_count
Caption: Table S11. LC-MS/MS count, related to Figure 7
Genes (470): CD2AP, NSFL1C, HINT1, PGAM1, TSN, PAFAH1B3, RAP1B, PSMD4, DCTN2, CANX, HSD17B12, SMC2, KIF5B, EEF1D, ERP29, SACM1L, PFN1, MCM7, GEMIN5, TRIM21, MAGOH, CMPK1, SEPTIN9, CD2BP2, TPT1, MYO1D, ZC3H15, PDCD5, HSPH1, SLC25A13, EIF4E, COPB1, GCN1, MAPRE1, LMNB2, NUTF2, EIF4H, ABCE1, DTWD2, COPG2, GPX1, RRM1, HDHD5, TARS1, ALDH7A1, COX5B, MTCH2, DNAJA1, GPI, RAB7A, BCAP31, SYAP1, BZW2, SUMO1, NANS, OGDH, APRT, SLC25A3, GRB2, HMGB2, RAB2A, PITPNB, STRAP, ATP5ME, SNRNP200, WARS1, ELAC2, MAPK1, EZR, NOP56, EIF2S1, PSMA1, CALM1, AP2B1, BTF3, CALR, TLN1, CSTF2, EIF1AY, COX5A, PUF60, VPS35, APEX1, SEC31A, FARSB, ACTR2, TTLL12, RAB5C, AURKB, ITIH2, CLPX, SUMO2, EIF2S2, MARCKS, STIP1, PSMD10, SNRPD2, TMEM33, RPS21, IDH1, PGD, PYCR2, EEF1B2, SPTBN1, COLGALT1, NTPCR, AK2, CDK2, CKMT1B, U2SURP, MT-CO2, MCM6, DNAJC7, NUDC, FAM50A, XPO1, USP10, PSMD9, ILF2, P4HB, GTF2I, AARS1, RPL35, EIF5A, IQGAP1, EFTUD2, CHORDC1, PSPH, SLC25A12, ANP32B, H1-4, SDHA, HBS1L, FEN1, G3BP1, WDR18, PFDN2, GLRX3, RAVER1, RUVBL1, TES, RBBP7, TBCA, PRPF19, DLST, DAD1, DENR, HSPA4, RBM3, TUBB2A, MDH1, NEDD8-MDP1, RPS11, NAP1L1, CYB5R3, ECPAS, CACNA1A, UBAP2L, CELF1, PDLIM7, COPA, KRT1, PGAM5, EIF3M, UBE2N, UFC1, UBA2, CHTOP, CKB, GNL3, LARP1, VBP1, CLTA, PDHA1, PSMD2, RPL8, PGRMC1, LTA4H, PLS3, KRT82, DCD, SEC22B, LUC7L, NACA, KCTD12, DHX15, MRPS7, EIF3E, RTRAF, ETFA, SNRNP70, GATAD2A, EIF3L, USP7, ELOC, UBQLN1, AKAP13, ENAH, PSMD1, EIF4G2, ANP32E, FKBP3, TPM3, CAPRIN1, SRSF5, PMFBP1, RPA1, RECQL, ALDH9A1, PRPF40A, PDIA3, NRAS, NAA15, PYGL, PPP1R10, ARPC4-TTLL3, LMNB1, RBM14, RHOA, SNCA, JPT1, GAR1, FUBP3, CLNS1A, PRRC2C, FLNB, PRMT5, G3BP2, BCLAF1, TARDBP, PRDX5, SMC4, H3-3B, MSH2, SLC16A1, RTCB, WDR1, PDIA4, PAICS, RBM25, SLC25A22, YWHAB, DDX46, NUCLEOLIN, API5, UMPS, KRT16, DIABLO, NMT1, UCHL3, FBL, SPTAN1, MYH10, LRRC59, EIF6, PSAT1, RPL19, CSDE1, NONO, HARS1, ATP1B3, NME2, RPL36A, PRKAR2A, MINK1, EIF3B, EIF3H, PPIA, BLVRA, CBR1, NAMPT, EIF5B, PSMD13, PNPT1, RPL22L1, BOLA2, COPB2, ADSS2, FUBP1, HDLBP, ABCF1, SND1, UBA1, THOC3, DBN1, PRP4K, ANXA5, SUGT1, MYL6, RCC2, AMOT, SFPQ, DNAJC8, SF3A1, BMS1, MAT2A, CLUH, ACTA1, NDUFV1, PA2G4, RNPEP, AKAP12, GET3, CSE1L, DCTPP1, RBM8A, PSMC2, ARCN1, LUC7L2, SGTA, SUCLG1, WDR77, ACAT1, KRT5, SSR3, POLDIP3, ELP1, COPG1, PTPN7, TCEA1, NASP, CAP1, DUT, TFRC, KMT2B, HK1, MYH9, TOMM34, MYO1A, DSP, TXLNA, DDX42, DDX1, CKAP4, GLUD1, ATP5PD, PRKDC, ACTN4, SRRM2, ARPC2, KRT6C, SRP9, ALDOA, DNAJA2, ARHGDIA, PABPC4, RPL30, EIF3C, HDGF, NARS1, ATIC, ESD, PRKCSH, MAP4, KARS1, FKBP4, CSNK2A1, NUDT21, COX4I1, CYC1, LDHA, VCL, LONP1, SRP14, MSN, DYNC1H1, PPA1, FUS, SLC7A5, SSRP1, PSMC6, ANXA2, HPRT1, RRBP1, RPL28, CDV3, SET, NF2, CAPNS1, GDI2, SLC25A6, CACYBP, SEPTIN2, PSMC4, SLIRP, PFAS, YWHAG, LBR, PPP2CB, ATAD3A, EIF5, RCN1, CS, AHCY, SRSF11, SNRPN, KRT10, EIF3I, PSPC1, RPL14, HDAC2, TALDO1, ILF3, FH, RANBP1, SEPTIN11, PCNP, PSMD8, PALMD, TIMM50, SF3B2, PDLIM5, LARP4, RCC1, THRAP3, METAP2, IMPDH2, PSMD12, PRPF6, SF3B6, ACTR1A, UCHL1, IMMT, VARS1, NAA50, DYNC1LI1, TCERG1, CKAP5, PRMT1, PSMD3, RBM39, VCP, HMGB1, AIMP1, TAF15, BSG, KHDRBS1, GLO1, CLIC1, DDX6, MAP2K1, HNRNPUL1, NAA10, RPL13A, PRDX6, EIF2S3, CDKN2A, ALYREF, KATNAL2, PRPF8, AP1G1, COX7C, PIN4, SLC25A1, SF3B3, ACLY, CCDC124, SLC3A2, ASNS, PRDX2, IRS4, EIF4B, ATXN2L, SF1, FXR1, C1QBP, HADHB, IPO9, NDUFS5, PABPC1
